Paper: PMC5301178
Gene lists read by software from the paper's tables and supplementary files (Rummagene). Names were converted to human gene symbols, whatever the organism studied; row order is not kept.

Column: VetWorld-10-38.nxml--KEGG_pathway
Caption: cells, ACACA expression remained almost same, but ACLY expression was 1.5-fold lower in cells (**Table-10**)  Genes commonly deregulated in cancer0.16512RPN2IPO4FARP1TMEM41BTTLL4GEMIN6CALUSNX10RBAKEPRSPGK1WISP2Commonly down regulated genes in most cancers [110]ERBB2IPDHRS4
Genes (20): DSP PDGFRA PPP1CB HNRNPU HSP90AA1 CTNNB1 NCOA4 PDIA3 HSPA8 ITGA6 SNRNP200 COL6A2 CDC42 ILK STAT3 GJA1 DDX5 MYC COL1A1 THBS2

Column: VetWorld-10-38.nxml--Genes
Genes (6): ITGA6 PRPF8 CD44 HSP90AB1 CDC42 NCOA4

Column: VetWorld-10-38.nxml--Gene_title
Genes (20): SQOR EIF4A1 ALDOA ITGA6 NDRG1 ATP5F1B CTSK STAT3 HSPB1 PPP1CB FABP5 CCDC80 PRPF8 HNRNPU MYC PERP DSP MSN SLC16A1 IGFBP4

Column: VetWorld-10-38.nxml--Official_gene_symbol
Genes (20): ADAM10 CYRIB ILF3 FNDC3B SPP1 EIF2S2 ACLY NME1 PSMB2 HNRNPLL UTP18 ZBTB11 ADAM12 FKBP10 IPO7 KDELR3 ANP32E PRC1 ZBTB1 EIF2AK1

Column: VetWorld-10-38.nxml--Official_gene_symbol_1
Genes (14): EPRS1 TTLL4 RPN2 FARP1 CCN5 GEMIN6 ERBIN SNX10 IPO4 PGK1 RBAK CALU TMEM41B DHRS4

Column: VetWorld-10-38.nxml--Official_gene_symbol_2
Genes (32): WDR48 WDR44 MYC APAF1 LRP4 PCDH17 CDKN1A RRM2 ITM2C TNFRSF19 SPP1 BUB1 SCFD1 ITM2B TOP1 CCNY CCNE2 PRC1 PCDH18 ABCA3 CDK2AP1 TNFRSF1B AOX1 NAP1L4 C1QTNF3 SHMT1 PTTG1IP TRMT10A PCDH7 APC FAT1 CDK14
